Paper: PMC11204155
Gene lists read by software from the paper's tables and supplementary files (Rummagene). Names were converted to human gene symbols, whatever the organism studied; row order is not kept.

Column: ijms-25-06591.nxml-Table_1-MatricellularProteins
Genes (10): TNC CCN4 CCN1 SERPINE1 SPP1 CCN3 FSTL1 SERPINF1 THBS1 CCN2
